Paper: PMC13189846
Source: Rummagene, which extracts columns of genes from supplementary tables. Genes are given as human symbols even where the study used another organism, and not in the table's order.

Column: jcav17p1050s2.xls-Table_S1-Unnamed_5
Genes (2056): TLN1 APOBEC3F ARRDC4 RAD18 RAB7A POR ETV4 ACTN1 CD7 MPND DHX16 H4C8 FUBP1 RPS21 RCOR1 FLI1 PGRMC1 SLF1 LRATD2 YRDC ZNHIT6 NR5A1 DQX1 PPP1R17 HMG20B ATAD2B TOMM34 KLF12 CYLC2 GSPT1 UPF3B TCEA1 DYDC1 TAL1 DSCC1 COP1 TFE3 TUBB8 HMGB3 PHF20L1 RPS4Y2 LYAR RPL36 IRS4 SLC7A8 ARHGAP23 ABCC2 ALDOA RHPN1 JAZF1 EDF1 MED13 FAM50A KLF3 EDN2 CTAG1B ARHGAP20 RACK1 EIF4A1 TNNC2 TRAPPC2 H3C11 DNAJC9 DHX36 FOSL2 RCC2 MAP3K4 RPS6KA5 SRSF6 MED12 CDC37 PPP1R2 WEE1 LRRC18 ANP32B FOXN4 SAE1 ATP2A2 SLC7A10 HSPA1A WDR38 GABRB3 IDH3A FANCG CHMP7 CASK RYR2 TSR1 ILF3 DHX37 COCH SH3BP1 ZEB2 RPS8 PTMA STAG2 RBM33 EID3 ELP1 THEMIS2 NFATC2 LIG4 THOC2 DNAJB11 RRP8 LRRC63 IGF2BP1 PRDX4 GLG1 SUPT16H TSPYL2 PSAT1 UBE2B AHCY CCT2 GDAP1 ARV1 PLCB2 RPL31 TAF9 ARHGAP26 RPS6 NFAT5 DNMT1 PBRM1 SIMC1 MICA CLPB PAICS SLX1A SIRT5 TRPS1 GLI1 EIF4H TUBB6 ZBTB48 POLR2B RPAP3 ZSCAN4 HHATL TXNIP CCNQ LANCL2 ELOVL1 PSMA2 HOXA3 SIRT6 TRAPPC4 GAK NAA15 FARSA PAGE5 DDX17 REEP5 NOC4L CAMK1D NUP98 LDHA RNF8 NOSIP ARPP21 IFRD2 PNCK RFC1 TOX4 MAPK8 SUMO2 KCTD17 PPP1R10 PLCL1 ARHGAP9 RBKS HDAC4 ABCC11 SH3GL2 RBM15B ABCC1 RPS6KA4 MACROH2A1 ESRRA PSMD11 NAIF1 THRAP3 RBBP8 PPM1D RPS10 MECOM BANP PTMS FOXP4 MYEF2 MAP3K3 RPP25 SHFL ETFA ELOVL7 HSPA4L RRM1 RBM8A SSB OGFR SMCHD1 INO80B PACSIN1 MDN1 CKB LRRC59 PDLIM2 NSMCE4A DNA2 NUMA1 PABPC1L2A PRKD2 GMDS VPS39 RPAIN CCT6A UBXN2B TAF15 TEX13B CSNK2A1 RPL13 LRR1 HEXIM1 USP21 RFC2 LEMD3 TNKS VGLL4 THOC3 ZCCHC7 DOT1L NTRK1 CEP131 FKBP3 ATG16L1 UAP1 MACF1 AHR TFAM ATP5F1B ALDH2 PLCB1 DSG2 RABIF WDR31 TCHHL1 CCDC32 LRIF1 CREBBP VPS36 XRCC4 UPF1 NABP2 SET MRM2 NUFIP1 SERBP1 PAXIP1 TDRD1 SNRNP40 WFS1 PMS2 KDM4C CTNNB1 PRKDC STUB1 NANS RAD51D IGF2BP2 OLA1 RUVBL1 RAD54L PPME1 NACA KSR2 FANCI TSSC4 OGG1 NFX1 MAJIN PSPH ASH2L RABGEF1 CTSC MED31 KLF6 NELFB KASH5 INCENP PA2G4 PRDX1 CSNK1E CCNE1 SULT1B1 MSH6 ATAD2 PHGDH WDR4 PLCE1 PDK1 SYNCRIP PIK3CB PRMT1 LRRC40 ZMYM2 DBNDD1 CHD5 RNF7 CTBP1 WRAP53 WHR1 ADPRH MALT1 ARF4 CDK11B LASP1 ABCD1 ARPC2 GET4 MACROD2 DOC2B SUN2 TNIP3 ACYP2 ELOVL2 GPA33 BET1 KLF2 GATA2 ZFP42 TOP3B ZNF837 PRMT5 TERB2 MAGEA4 MITF FOS H2AC16 ATG16L2 ABCC8 ISCA2 ISG20 MECP2 SMARCC1 E2F1 BABAM1 KIFBP SP110 RBM14 SIGMAR1 ANXA1 CALD1 NEK7 MAGOHB DHX35 PARM1 FRG1 THOC5 YWHAB RFC5 PRPSAP1 KDM6A PROSER2 UROS HNRNPCL1 FOXJ1 BCAP31 MAP2K7 ARHGAP15 ABCF1 TUBB1 RPA1 AMPD3 YBX1 H2BC1 BCCIP CMPK1 RYK CCNC KIAA1191 IFITM1 GAPVD1 SRC H4C9 TBCA TRAPPC2B TERF2 S100P RAD52 ATN1 EPAS1 TRIP13 SCLY EPHA4 AMPH GPKOW PAX8 PRPSAP2 MYF6 SUV39H2 INO80C CAMKV HMGA1 HNRNPM PIR RBMY1A1 PGD CCT4 FXR2 RACGAP1 TSPYL6 KMT2B BRCA2 NPM1 SIRT4 CHAMP1 APEH PLCD4 ORC2 CCT5 LRRIQ4 KIF13B SETD1A FOXP1 ARHGEF28 MXD1 ARF1 PAXBP1 PRMT6 H4C15 PRPF19 ATP1A1 FOXO3 CORO1B PAGE2 FRAT2 PARP2 RAVER1 GAMT DUSP22 DHX40 RPS15A MDC1 VPS54 SND1 LRRC41 RAD1 HMGN2 MMS19 BRMS1L ETAA1 MAP4K3 ATP5PO DOLPP1 RECQL5 SLC7A9 ANKLE1 POLD3 SENP2 ATRX SEPHS2 RFC3 APPL2 KCTD15 ERCC2 PTPRG RB1 PPP2R1B SEM1 PLCD1 KMT2A GTF2A1 HMGN1 RPL12 GCSH ATP2B3 MCM7 PGM1 TNKS2 PINX1 RTN4 PRIM1 CCNA2 NEK8 YTHDF1 BMP7 POC1A ABCC10 MCM6 H3C8 UBTFL1 DCLRE1B AARS1 PPARG RNF113A ARHGEF18 RPLP2 CCNL1 BNIP1 SMARCA1 MAP3K1 G3BP2 RAD50 CHEK1 PIK3C3 PRMT7 ASF1B EFCAB9 TMSB4Y PSMD13 PARP3 ABCC5 INO80E GNL1 DDX1 HMBOX1 MPZL1 ARL4D MSN RIF1 HCLS1 CHN1 KPNB1 VPS25 PLCG2 POC1B DOK2 XRN1 ELOVL5 HK1 TSPYL5 TFAP2C USP7 MCCC2 BUD23 ARHGAP42 RTRAF CDC45 FBXO22 H4C4 TDRD7 MYO1C RASGEF1C NUDT21 PLCG1 UTRN SMU1 PIK3CG MKI67 HDAC9 CTCF ABCC4 NUDT14 CREB5 CSNK1G2 DDX3X TDRD6 POLD2 PYM1 AASS MAPK12 TBPL1 NT5DC2 PIPOX MRTO4 CRYBB1 MAST1 UTY PLCB3 BARD1 ARL4C SPO11 PIF1 RSBN1L H4C6 RTL6 KLF8 NAA11 MRPL49 FXN CCT3 NBN TFAP2B TEAD3 C12orf43 ATP6V1A PLCZ1 SORL1 ZKSCAN4 ERCC5 NABP1 HLTF TEAD2 CRYGS CALML3 PLCH2 RPL19 DNTT TCEAL7 SNRPD3 VCP NUDC CSNK1G1 GATA3 CBFB EIF4B ALYREF PEA15 STIP1 HRG DAW1 STX10 FANCL RPLP1 RPL10A HMOX1 ARHGAP27 CFL1 NUDT18 ANKMY2 AIPL1 AHNAK KRT10 DMPK HUS1 TP73 VAMP2 NSMCE2 RBBP9 SOAT1 ARPC5 RGS3 COG3 MAPK1 CCNT2 PC ATM ERCC4 ARHGAP21 SEPTIN2 PPM1F PRPS1 BDKRB2 NIPBL CDKN2B SNF8 ATP5PB SMARCAL1 RPS16 NCAPD3 RINT1 JUNB RPS4X MSH2 PNPO ATF1 STX8 CDC73 CPNE3 ACTB DDX23 ARID1A KPNA2 PSMD6 SENP5 TXNDC17 IQCH ARRDC5 BHLHE40 TDRD9 WRN GRHL2 MVK POLA2 ANP32E GPS1 MED14 HMGN4 FAAP100 FOSB GFPT2 HIP1 ZNF497 RRAS2 LIG1 MYH10 PLCH1 PYCR3 TCF7L2 TUBE1 HGD PRPF38A POT1 CLIC1 XRCC2 TRIM23 AMPD2 BIN2 RPL23 SFR1 MCPH1 HIP1R KEAP1 KCTD16 POLE3 DDX46 TP53 IWS1 RPS7 VAMP4 PCNA SIRT2 PDCD4 XPO1 CDK15 RNASEH2A PDCD2 PSMC4 H4C2 RGS14 PKM FBXO21 SFPQ DARS2 DIP2C RPS11 ARID3B BRIP1 NLGN4X TEN1 AHCYL2 PKMYT1 H2AX SMC5 EIF5A SUPT5H GAS2L1 TBL1X ERCC1 API5 TNFRSF6B MAZ CNST CSNK2B SULT4A1 PIAS4 GPATCH1 KARS1 ALPL UBE2D3 RPL10 DNAJC8 TNPO3 CDK10 NCBP1 SP3 ANXA4 POLE RECQL DNAJC3 USP22 KDM6B RMI1 TOP2A ATAD5 LRCH1 TSPY4 ZBTB44 TNIP2 XRCC3 PAF1 PABPC4 SEC16A THOC7 FANCC GTF2A2 RABL2B RPS28 AHCYL1 PALM PDE1B TARDBP FABP2 GATAD2B LDHB EPB41L1 PDGFRA BUB3 NADK CALM2 RRAGC VAMP3 ZNF281 YWHAZ TRAP1 RAD9A RTEL1 AK1 ACTR3 JUN HSPH1 RAB9A NFKB2 DNMT3B VRK3 CDK8 NR2C1 ABCC3 RPS27 UFSP2 DHX8 DDX24 AAR2 CDCA8 CHN2 USF1 PACSIN3 THG1L NCBP2L TDRD5 DHFR2 ARPC5L CASP7 RHPN2 HELZ SLC25A36 THOC1 CBX5 BRD2 ARF3 PRP4K ZGPAT SLC7A13 CDK16 CNPPD1 HAT1 PPP6R3 ACTR3B SRSF11 CALML5 SMAD3 ARRDC3 LRRK1 ORC5 TFRC USP8 ATXN2L CDK14 TP53RK PIK3CD ADA2 OTUB1 MIS18BP1 DDB1 KLF9 SWI5 FGFR4 FLCN PSMC3 KLF15 AHSA1 REST PARL NOS3 HMGN3 H4C5 FOXL2 U2AF1L4 G3BP1 MPHOSPH6 VPS28 RHBDL1 OR2H1 SMG5 OPHN1 EFCAB7 C1QBP TRIM47 SP140 EIF5 PRIM2 IGF2BP3 CDKL2 XAGE2 CSRP1 TPT1 ST6GAL1 ZC3H18 SDF2L1 SMC1A NFKB1 HSP90B1 TOP3A PHAX DCLRE1C PSKH2 LRRN1 RBBP7 RAB5C FKBP5 RAD51 PIGK MYCN FHL1 RAP1GDS1 POLD4 DUSP10 CSNK1A1L MAP3K5 GEN1 GAGE12F FOXO4 MAD1L1 HELB CDK5 DYDC2 CDC23 CCNT1 CTDP1 PSMA1 BRCA1 OPA1 PIGN CHMP4A POLR2D VAMP5 DMD SMARCE1 HMGN5 RNF10 TRIP10 TCP1 BCL7B USP39 CLASRP THOC6 PAFAH1B1 DLG4 USP20 EPS8L1 GNL3 EPHX2 FANCD2 IL1RN POLR1A CARM1 CCDC137 TPRKB TSPY1 TEAD1 HNRNPD MYC REV1 RAD54B SART3 FOXD4 SLC25A19 COQ8B RAPGEF3 TBCD CHTF18 MT3 DDX39B AP2A2 CAND1 FOXD2 RAD17 ARF5 RPS10-NUDT3 PSMB11 PHYKPL LPIN1 MRPL34 ESR2 MAP7 CYFIP1 RPS27A CARS1 CPSF6 EIF5B DDX39A H4C3 RBBP5 PRKAR2B MBD2 RING1 ORC6 RAB1B PITRM1 SUZ12 NHP2 SOD2 DEK HSPA4 DNAJA4 LSM11 PFKL ASS1 PRDM16 RPL27A NSMCE1 GATA5 RIDA ADSS2 ANXA8L1 CDK11A NME4 CCDC43 HNRNPU CCT8 TKT PPM1K PAK5 UGP2 CSTF2T H4C1 TDRD12 POMT1 PCBP1 IVD E2F2 USP50 PRMT3 ADSS1 PITX1 AKAP8 RTN3 NR1H3 AIFM1 SARNP PI4K2B ERCC3 PDCD6 NEFL DHX34 PPP2CA UBE2M ATRIP CAMK2A LRCH3 NAA20 PRKCB REM2 H3C2 POLE4 RPS14 EGR1 HINT2 TEX13A UCHL1 H4C16 KDM1A RPL21 EIF4A3 ATF2 FOXK2 CHEK2 IRAK1 TGFBRAP1 HNRNPA0 DST DPYSL3 SEC24B PLCB4 XRCC6 ILF2 RPRD1B CSE1L TWF2 CTCFL MTA1 BAZ2A MADD SENP1 AURKA DNAJA2 EXO1 FOXJ3 OSBPL9 MZF1 SNRPA1 ORC3 NOL12 HSPA6 HSP90AB1 STX6 AURKB SIRT1 CSTF3 PIK3C2A ZNF208 POLR1B ETHE1 PIN1 CSNK1G3 SNRNP70 CAMK1G E2F5 ARHGDIA PKLR ARRDC2 RBL2 TCOF1 C9orf78 ATP5F1A NAF1 TFEB EIF4A2 PPP1CA HMGB1 CIRBP MYOM2 CDC25A ARID4B ISCA1 SERPINH1 FBH1 PALB2 POLD1 TSPY8 WDR82 RRAGA MORC4 DNAJC6 EFTUD2 SMARCA4 PDAP1 C19orf53 ADK H3-3A NSUN2 OCM2 ARHGAP35 TOPBP1 YTHDF2 BAG3 KLF5 XRCC1 PAPSS1 MRE11 SIN3A UBR5 PPP1CB EIF3G PKIB ACTR8 TELO2 PCMT1 TRIM15 LPIN3 IDO1 RTF1 MED18 CEP164 WARS1 ABCC12 ARHGAP12 HOXA7 LTA4H ETV1 MARF1 NFE2L3 SH3YL1 GREM1 PDK3 REPIN1 NUCLEOLIN AARS2 VPS18 AVPR1B TOR1AIP1 ATF6 MAP4 TUBB CDK1 ASF1A IRF1 TNPO2 TSPYL1 XRCC5 USF2 PACSIN2 CSNK2A2 TRIM28 NEXMIF DOCK2 H4C13 PASK KDM4A PRPF31 ANAPC1 XRN2 NONO DLG2 KCNS3 TSG101 NAT16 DAP3 CNOT12 PRKD1 SP100 CNOT4 MAP3K2 MPG ARHGAP45 PPP2CB BZW1 TLN2 RNF40 SNW1 SEC63 RALGAPA1 PAK4 MAP2K3 RAD51B HDAC1 DDX3Y MAPK3 PIK3R4 PNMT RPN1 RAB35 NAA30 ERH KMT5B STK16 FOXR1 CCT7 EIF2B3 CERK DPY30 CDC20B ACTR5 EWSR1 MT1X DCLRE1A STAT3 RPSA DDX50 H3-4 PRX TTI1 GNMT SRRM2 AASDHPPT AKIRIN1 MCM5 SAP30BP POLR2E ZFP36L1 GDAP1L1 MYOG FERMT3 IPO13 H4C14 PHLPP2 GAP43 RIC8A ARMC6 EDC3 SGO1 RPS6KB2 PSMD10 PABPC1L2B YWHAE LYPLA1 SCGB1C1 IVL SEC61A2 MTREX DBN1 PLAT ELOVL4 ABCB7 SKP1 ARHGAP10 TFIP11 MAT2B MSH3 LEMD2 RAB6A RPS19 TMEM201 PSMD12 TMX1 HMGA2 CDK18 PCK1 TTBK2 POLR2G IP6K3 CDK13 SLC3A2 PTGES3L-AARSD1 PIAS2 CENPO SP1 ANAPC4 RNF222 TUBB4A DNAJC11 C1D SLX4IP SF3B4 SRP14 VAMP8 BCL11A MASTL HABP4 UBE2R2 POLR2I RPS17 ARL11 ZNF414 PDK2 UBE2A PUS7 TNNC1 NVL KLF4 MYB ALDH1A1 HAGHL PGS1 MAP4K2 KLF1 DRC4 RAD23B KAT2A PCNP PSMD5 PHLPP1 ACAD10 RFPL3 TSPY2 CYP2E1 NEK2 EZH1 SHMT1 FOXO1 LGALSL EIF2AK4 BAIAP2L1 DMAP1 MARCKS NR2C2 FOXH1 SUN1 ETS1 DNPH1 SETD1B ARF6 ARL14 TAGLN ACD MYH9 POLM SNCG ANXA5 RPL34 RPL27 HNRNPK ZMIZ2 TF LRWD1 POLA1 TPR FANCA TUBB2B CDK12 FOXN3 CRYM SMC6 CLSPN TERF2IP CDK17 RUVBL2 SYAP1 PEPD PSME3 SLC39A10 FAAP24 SNRPD1 DMC1 PTPN23 NFRKB LIG3 CCNL2 RB1CC1 TERT TBX15 SUDS3 LRCH2 GMNN IDH1 KHDRBS1 CALML4 EXOSC6 LONP1 TSEN54 SAP30 NIPSNAP1 NOL3 RPRD1A RPS20 PSMD8 DHDDS YWHAQ MSH4 CLIC3 PRDX3 NDOR1 POLH RCC1 RBFA DLST RELA TMSB10 NAMPT HP1BP3 ZNF703 COTL1 HAAO ITGAX YBX3 RRAGD AR AARSD1 PRKAR2A RNF20 RBBP4 CEBPA TAGLN2 PRMT2 DUT CHAF1B CCNB1 H3C1 SLC7A5 SIRT3 HDAC3 OSGEPL1 SF1 SNAI1 PCP4 SMG1 VRK2 GPATCH4 BLM KIF4A LSG1 PRKCSH RAB10 ZC3HAV1L KAT2B ATR NCBP2 TOP2B ENSA TINF2 MCM3AP NCAPG MTF2 TFPT RHBDL3 IPO8 NAT10 PDS5A MCM4 TEP1 SLTM MARK3 HHAT UBA1 MUS81 STAT5A CDK19 PSMB8 ACTR2 TTI2 ACLY CPPED1 HIF1A MRPS11 LPIN2 TENM3 LARP7 SENP7 OSBPL11 RAD21L1 ZBTB16 HDAC7 DDX5 PURA HMGB2 POLE2 TBX1 PRKD3 PPP1R7 LGALS1 HAGH WDHD1 NXNL1 POLR1E ASNS CEP85 AKR7A3 DUSP11 TNIP1 PEX5 RGMA FZR1 SLC7A6 PLK1 DHX9 MLH3 UBE2I PCSK9 YWHAG FOSL1 OXCT1 BMP2K CALML6 BASP1 PSMA7 ACOT7 LSM8 BRMS1 PDK4 APEX1 TMED10 ZBTB9 NUDCD2 CCAR2 PPP1CC GLDC AMPD1 PARK7 CDC16 TUBB3 CDC27 MBD3 ELOVL6 GIGYF2 HNRNPA1 DNMT3A FBL PGM2 TBC1D10A STAG1 TRIM7 TBX2 ABCB6 CENPF GRPEL1 CERS1 ASPG PPP2R1A RARRES2 MUTYH HSD17B10 BRSK2 TFAP4 HDAC2 DDX19B FOXP2 TRIM16 RRAGB ZGRF1 UEVLD POLL CAPRIN1 VAMP1 STOML2 NRIP1 RAB9B DPP3 MDH1 UIMC1 PNKD POLDIP3 PSMB5 FOXM1 H3C6 IKZF1 PLOD2 NDC80 RNF4 FH STRADA CCNE2 TEX2 PLCD3 DHFR S100A8 TNIK ARL4A GARS1 H2BC3 PGLS JAK2 MYOCD TDRKH RPS27L PIM2 CEBPB RPL17 SP140L PPM1G RAB38 SLC7A7 CSNK1A1 GTF3C3 RNF2 GATA6 USP33 MAX HDGF HIC1 REV3L FOXO6 TUBB2A H3C7 E2F6 TERF1 GPR52 UAP1L1 ACY1 DBF4B CMTR1 TOP1 KHSRP SYK LRATD1 TFAP2A EFCAB3 EP300 HYOU1 NOP10 GSS SNRPE MCM2 PARP4 CDK9 MAPK15 STN1 DARS1 APAF1 NFATC1 SLC25A33 CCM2 TMEM109 SMG7 INO80 SIN3B ERMP1 ANAPC7 YY1 ECT2 LGALS7 SNX22 CDKN1A SLC7A11 MAPK14 FOXJ2 CHFR GATA1 OSGEP CGGBP1 PAFAH1B3 RBL1 GAPDH PAX5 KMT2D H2AC1 WIPI2 PHPT1 H3C3 FUS RPN2 FANCE UBTF NHEJ1 SRSF9 WDR5 SETSIP SOCS1 TRPC5 SIRPD TDRD3 USP18 LCP2 CCDC9 RAD51C SUMO3 E2F4 GSTZ1 MLH1 MAPKAPK5 IQSEC3 ENAH FPGS HMMR DNAJB1 DDX21 PTGES3 H4C11 TBC1D15 AFAP1L2 VIRMA ARID3A PNKP USP2 ELOVL3 CAMK1 KDM4B PRDX6 CSNK1D SLX4 CFTR MEI1 PIK3CA CHTF8 SERPINB12 AIMP2 TP53BP1 JUND CDK2 PHF1 LMNB1 PIAS1 ZNF140 DHX15 ZMYND11 ZNF827 EEF1D H4C12 DHX33 BOD1L1 PRPS2 H3C10 ACAT2 PMS1 PDXK ZNF451 PARP1 ESR1 SMARCC2 FAM131B CNOT2 TPI1 RPS2 LEO1 RPS23 NAA35 NR2F6 DCX HMG20A PCNT CDC25B KMT5C RPL26L1 ROCK2 CDC20 NAA10 MED13L EIF3J RPA2 ISG15 C1orf174 CABP2 VDR GINS3 DCTN2 ZMIZ1 CHMP4C GMIP ABCC6 PTPN5 FOXN2 SPHK2 SBDS LAGE3 PFKP GNE TCF7 SNRPB ACP1 ANXA2 KLF7 ZC3H13 HSP90AA1 CACYBP H3C4 RPL26 ZSWIM7 KLF17 TUBB4B TEAD4 SCRN2 SMARCA2 TAF2 C1orf35 MYO10 KMT2C MACROH2A2 ARL5B PPP6C ADISSP BACC1 DCK PFDN1 RPS18 RAB7B NOP9 TERB1 NSFL1C CHMP4B SENP6 CALM3 YY2 SEC61A1 SYNE2 PABIR1 ILKAP TALDO1 RPA3 CAMK2G CKAP4 TMPRSS13 PPM1E E2F3 FEN1 SLC6A12 CTC1 NEK4 DKC1 SMG6 GNL3L DHX32 ABRAXAS1 MXI1 ETS2 DLAT EZH2 JSRP1 CFAP58 FANCM GIGYF1 DBNL PSMB6 PDS5B FKBP8 MLX NLRP2 USP15 DNAJA1 AKR1A1 CHD7 ATP2B1 ACTR3C FKBP6 ARRDC1 ZNF148 SYDE1 TRMT5 BET1L SRM RAD21 DAXX PLCL2 MEN1 LCK CALM1 YTHDF3 FANCF MED12L TADA1 NASP SMARCA5 NR2F2 ANGPT4 NEK6 MOV10L1 GLI2 RAB29 CDK20 ORC4 GBE1 SLC25A6 CHD8 SCYL1 HNRNPA2B1 NAGS WDR5B RAD51AP1 AKR1B10 MCM3 GANAB TRIM22 GPATCH8 HEXIM2 MORC3 TSPY10 SKIC8 FGFR3 CPSF4 PIK3C2G CLK3 MSH5 KLHDC4 PRKCQ CABP4 FES GAR1 H3C12 AZGP1 TSPYL4 SULT1C2 TFEC CRK TTBK1 STK26 WT1 FANCB EEFSEC RPL23A PHYHD1 SUMO1 UPF3A YES1 USP9X RAB32 HNF4A POMT2 SYDE2 PSKH1 SOX5 CTAG1A UPF2 TDP1 TREX2 XBP1 RPAP1 SARS1 ZNF32 SHQ1 EPHA6 GATA4 ALDH3A1 EMD FOXP3 RBX1 HNRNPC TDRD10 RTCB FOXF2 PIK3C2B LRRC25 PRPS1L1 ATF7 CTNNA1 SAP30L WRNIP1 DHX38 SPA17 HNMT RMI2 ARID4A SYNE1 GRWD1 SMC3 SLC25A5 SDHA H1-1 SUV39H1 IPO5 SETDB1 LGMN POLR1C APPL1 CABP1 HLCS CBX1 ANOS1 RELB CACNA1B RUNX2 POU5F1 PABPC1 RAC1 MET ELAVL1 RHBDL2 FOXN1 GTF2B RFC4 DTYMK UGDH APLF HDAC8 MYF5 RECQL4 EIF5A2 PES1 VRK1 BCKDK NAP1L1 PLOD1 CBX3 S100A7 CTAG2 ABCC9 TRMT1 PSMA8 MOV10 ROCK1 RAP1A ZNF790 NSMCE3 RABL2A EHMT1 SETX EVL REL LSM7 NR2F1 ORC1 NCDN FBP1 ISYNA1 RPS4Y1 PEBP1 MCRS1 FOXK1 PPP1R1B AKT1 CSTF2 CTTN EME1 CPNE2 SSRP1 PRPF4 ARRB1 PIAS3 NUP107 ADA ENO2 UBXN1 GMPS LRSAM1 ZNHIT3 CHMP2B PPM1N PML
